Gene lists read by software from the paper's tables and supplementary files (Rummagene). Names were converted to human gene symbols, whatever the organism studied; row order is not kept.

Genes (16): HOXB9 ZNF169 DHDH CSAD ULK1 TRIM66 NRL FABP5 MMP19 CLCN2 RUNX1 RASGRP2 CD70 IMPA2 TOP3B PRPF40B
Column: 41598_2020_Article_65463.nxml--Gene_symbol
Caption: candidates along expression changes in the MTX-resistant PCNSL cells. In the GSEA-assisted genes, the 2**1**  Characterization of prognosis marker candidates in MTX-resistant PCNSL with poor prognoses(Poor prognosis)CSADFOXD2-AS1MMP19(HKBML-MTX type)FABP5CD70(TK-MTX type)CLCN2DHDHHOXB9IMPA2INE1LRP5LMYLK-AS1NRLPRPF40BRASGRP2RUNX1SMG1P1TOP3BTRIM66ULK1ZNF169

Paper: PMC7242340
